Paper: PMC5039701
Source: Rummagene, which extracts columns of genes from supplementary tables. Genes are given as human symbols even where the study used another organism, and not in the table's order.

Column: srep34112-s2.xls-Differential_network-Gene1
Caption: Supplementary Information 3
Genes (143): BAD, FGF22, BCL2L1, PIK3R1, FGF21, LAMB3, COL4A3, PIK3CD, FGF20, JAK1, CASP9, EFNA3, CCND3, CHRM2, CD19, ITGA8, PIK3CG, IL6, NOS3, GNG11, PPP2R2B, CSF1, PRKAA2, HSP90AB1, GNB1, PDPK1, CAB39L, FGF18, EIF4EBP1, THBS4, G6PC3, PKN1, IL2RB, KRAS, ITGB3, HSP90AA1, CCND2, FGFR3, CREB3, FASLG, IL2, GSK3B, GNG7, INSR, GNG12, IL3, IKBKB, ITGA4, FGFR1, PIK3CA, LAMB4, VEGFD, DDIT4, GNG3, MYC, CDKN1A, HSP90B1, COL2A1, RPS6, ITGB5, CCNE2, ITGB4, EPHA2, EGF, CDK6, FOXO3, COL9A2, EFNA1, LAMC1, FGF2, PKN2, GH1, HGF, PPP2CB, LAMB2, IFNAR2, GNB3, GNG13, CAB39, FLT1, EPO, FGF6, CCNE1, RRAGD, COL4A5, LAMC2, FGF17, BRCA1, LAMA4, HIF1A, PPP2CA, EGFR, FGF7, BCL2L11, G6PC2, MTCP1, EIF4E, COL4A4, RPS6KA3, CSF3, CHUK, MDM2, GYS1, LAMB1, CDK4, ANGPT4, IFNA2, IKBKG, AKT1, BCL2, MAP2K2, GRB2, SGK3, EFNA4, IL6R, ATF4, CCND1, FGF3, ANGPT2, FGFR2, RELA, IL4, CSF3R, ATF2, ITGA3, EIF4B, CDK2, CHAD, COL9A3, JAK2, GNB2, ITGA9, GYS2, COL4A6, ANGPT1, FGF8, KIT, RPS6KA2, CDKN1B, ITGAV, COL9A1, FN1, IGF1R

Column: srep34112-s2.xls-Differential_network-Gene2
Caption: Supplementary Information 3
Genes (152): ITGB4, GRB2, ITGA10, JAK1, PRKCG, NFKB1, FGF8, CREB3L2, PDGFD, PRKAA1, IFNA8, COMP, PTEN, TSC1, MTCP1, PRKCA, INSR, ULK2, PPP2R5E, TNN, FGF13, HSP90AB1, IL4, PRKAA2, IKBKB, PDPK1, FGF18, IL4R, PDGFB, PPP2R3A, PIK3CG, KIT, PKN1, GNGT1, PPP2R5C, PIK3R3, CCNE2, ITGA2B, TLR4, LAMA3, SGK2, EFNA1, IFNB1, RRAGC, YWHAZ, IL2RB, THBS4, IL2, TLR2, ITGB3, KDR, THBS3, CDKN1B, PPP2R2A, PPP2R2B, PPP2R2D, ITGB6, LAMA5, RELN, IKBKG, LAMC3, RPS6KA6, HGF, JAK2, TSC2, PGF, CDKN1A, RPS6KB1, ULK1, CSF3R, GNG4, RPS6KA1, HIF1A, VTN, CDK4, PIK3CA, TNF, ITGB8, PKN2, VEGFB, ITGB1, PPP2R1B, RHEB, PIK3CD, SGK3, MDM2, PRLR, CDK6, ITGA6, FLT1, PIK3CB, TNXB, FGF17, EFNA5, NGFR, RRAGA, IL7R, LAMB2, RXRA, RBL2, IL7, PDGFC, GNB1, RAC1, LAMA2, MYB, GYS2, PDGFA, NRAS, ITGA7, FLT4, RAF1, SPP1, COL4A3, VWF, THBS1, RPS6, ITGA8, KRAS, FGF20, YWHAQ, VEGFA, MAP2K2, KITLG, PCK2, RRAGD, GH1, GNG5, IGF1, EIF4B, PTK2, IL2RG, STK11, LAMB1, RPS6KA3, MYC, GNG3, CDK2, G6PC2, CSF1, LAMC1, PIK3R5, GSK3B, YWHAH, FGFR1, MAPK3, PPP2R5D, RELA, CCNE1, RRAGB, MET, AKT2

Column: srep34112-s2.xls-Platinum_resistant_tumors-Gene1
Caption: Supplementary Information 3
Genes (272): RPS6KA2, AKT2, IFNA8, CREB3L2, COL1A2, IL2RB, PPP2CA, TNF, FGF3, G6PC3, ITGA7, EFNA3, IFNB1, PKN2, IFNA2, ITGA6, CAB39, GYS1, FLT4, CREB3, COL2A1, IL4, ATF4, F2R, AKT3, HGF, EPO, EIF4E, IL6R, IGF1, RELA, CDKN1A, TLR2, ITGB8, CAB39L, IL3, FGFR1, FGF22, THBS1, KRAS, RRAGD, ANGPT2, PGF, DDIT4, GH1, ITGB5, CDC37, IBSP, EGF, IKBKB, CHUK, GNG7, GNB1, FGF17, BCL2L1, CSF1R, AKT1, HRAS, MCL1, CSF3R, LAMC2, FN1, RELN, LAMB4, COMP, FGF20, LAMB3, JAK3, FGF2, IL2RA, EIF4E2, IL2, MAPK3, CSF3, FGF14, MYC, ITGA10, LAMC3, COL4A6, RPS6, IKBKG, STK11, BAD, GNB3, IL7, NR4A1, PPP2R1B, NFKB1, PPP2R5C, COL9A3, EFNA1, RPS6KB1, ITGA2, TSC1, IFNAR2, ITGB1, PIK3R2, GNG13, LAMA5, GYS2, COL9A1, YWHAB, HSP90AA1, JAK1, FGF21, TNXB, CDK4, CCND1, GHR, ANGPT4, MDM2, IGF1R, LAMC1, YWHAE, G6PC1, LAMA2, FGF1, PPP2R2A, EIF4B, RRAGA, KDR, IFNA6, PPP2CB, PIK3CA, COL9A2, EPHA2, PIK3R1, IFNAR1, ITGA3, COL6A3, EIF4EBP1, PRKCG, ITGB4, GNG4, ITGB3, ITGB7, FGF7, FGF6, MTCP1, COL4A4, TLR4, EGFR, PPP2R5A, RHEB, FGF13, FGF12, GNB2, OSMR, LAMA3, ITGA8, PPP2R3A, PRL, MYB, JAK2, SGK3, PDGFC, IL4R, COL4A3, ITGA9, PIK3CG, CD19, CHAD, COL4A5, PPP2R5E, COL6A1, GNG3, PRLR, CDKN1B, IL7R, PRKCA, NOS3, IRS1, IL6, FOXO3, TP53, GRB2, FGF5, CREB3L1, CREB5, G6PC2, ATF2, GSK3B, GNG5, PDGFRB, PPP2R2B, FGF9, CDK6, GNG11, SPP1, RPS6KA3, GH2, GNGT1, NGFR, INS, FGFR3, ANGPT1, COL1A1, BCL2L11, BCL2, FGF8, CASP9, RPS6KA6, THBS4, PDGFRA, EFNA5, IFNA21, PPP2R1A, ITGA4, HIF1A, IL2RG, PIK3CD, RPS6KB2, FLT1, FGF18, CSH2, IFNA5, LAMB2, PTK2, PPP2R3C, ITGA5, INSR, PDGFB, RRAGB, GNB5, KIT, EFNA2, LAMB1, HSP90B1, FGFR2, PIK3CB, FASLG, GNG12, EPOR, ITGAV, NRAS, CREB1, KITLG, RPS6KA1, PDGFD, CHRM2, PIK3R3, PRKAA2, PPP2R5B, FGFR4, RXRA, MAP2K1, COL4A2, PKN1, HSP90AB1, CDK2, ITGA2B, BRAF, COL6A2, MAP2K2, LAMA4, SYK, BRCA1, RRAGC, CCNE2, PDPK1, CCND2, PIK3R5, CCNE1, FGF23, CSF1, PDGFA, COL4A1, MAPK1, ITGB6, EFNA4, VEGFD, CCND3

Column: srep34112-s2.xls-Platinum_resistant_tumors-Gene2
Caption: Supplementary Information 3
Genes (273): ITGB7, EGF, RBL2, PPP2R3A, PRKCA, YWHAZ, PPP2CB, IL4R, IL2, GNG12, TLR4, EFNA5, THBS1, GNB5, LAMA5, ITGA6, CHRM2, CDKN1B, TNXB, PKN2, TNN, COL9A2, EPHA2, ITGA10, PIK3R2, INS, CDK6, VWF, RAF1, PRKAA1, GRB2, VEGFB, FGF9, MET, CCNE2, LAMC1, G6PC2, GNG4, PCK1, TSC1, FGF22, FGFR3, NR4A1, MAPK1, IL7, LAMB3, COL4A1, COL4A4, GNB1, GSK3B, IFNB1, GHR, IFNAR1, PIK3R5, SPP1, G6PC3, PDPK1, TNF, F2R, SYK, OSMR, RRAGA, RRAGC, CREB1, CDKN1A, MCL1, LAMB1, FGF8, EFNA2, STK11, SGK3, ITGA9, GNG11, COL4A6, MYB, FGF1, CREB3L1, GNG5, IL2RA, PDGFRB, LAMB2, PPP2R5A, HIF1A, BCL2L11, IFNA2, TSC2, TNC, FOXO3, GNG7, TNR, RELN, ITGA2, ITGA5, LAMA4, RPS6KB1, GH1, ITGA8, CSF3R, IGF1, NRAS, IL3, LAMC3, MDM2, FGF7, THBS4, PRKAA2, EFNA4, TEK, RXRA, GNGT1, PPP2R5E, RPS6KA3, THBS3, PPP2R5D, PDGFC, RAC1, CSH2, KRAS, YWHAH, IKBKG, JAK1, LAMC2, COL4A2, FLT4, GNG13, PTEN, PRKCG, RPS6KA2, PDGFD, NOS3, VEGFC, MAP2K2, COL9A3, RPS6KB2, RPS6, IRS1, CDC37, LAMA3, THBS2, KITLG, FGF17, FGF23, IFNA21, NGFR, PIK3CB, CDK4, VEGFD, RPS6KA6, COMP, HSP90B1, CREB3, EIF4E, CHUK, PPP2R5B, IFNAR2, MAPK3, ITGA7, FGFR2, COL9A1, PIK3CD, GNB3, IL6, KDR, FGF21, YWHAE, PGF, GYS1, PPP2R1A, PPP2R2D, SOS2, ITGB8, RELA, IL2RB, HSP90AA1, EIF4E2, DDIT4, PIK3R3, PPP2R3C, PDGFB, CREB5, EPO, CDK2, FLT1, FGF20, ULK2, EPOR, RPS6KA1, HRAS, ITGB5, IKBKB, IL2RG, FGF13, PPP2R2B, NFKB1, YWHAB, IFNA6, GNG3, FGF3, ITGB6, FGF18, MYC, PIK3R1, VTN, PKN1, ITGA4, FASLG, CCNE1, EIF4EBP1, PRLR, CSF3, PIK3CG, PRL, VEGFA, FGF14, KIT, INSR, MAP2K1, IFNA8, COL4A3, GYS2, PDGFRA, GH2, JAK3, RRAGB, PCK2, PPP2R1B, PDGFA, ITGAV, COL1A2, HGF, PPP2R5C, RRAGD, PPP2R2A, CREB3L2, IBSP, FGF6, COL6A2, ITGB4, G6PC1, TP53, EFNA1, ITGB1, IFNA5, IGF1R, COL6A3, FGF2, ITGA2B, PTK2, IL4, TLR2, JAK2, FGFR1, CSF1, ITGB3, YWHAQ, IL7R, FGF5, LAMA2, PIK3CA, GNB2, LAMB4, SGK2, IL6R, ITGA3, RHEB, PPP2CA, AKT2, FGFR4, EIF4B, MTCP1, CSF1R, ULK1, HSP90AB1

Column: srep34112-s2.xls-Platinum_sensitive_tumors-Gene1
Caption: Supplementary Information 3
Genes (271): ITGA2, GNG5, LAMA2, PRKCA, PIK3R5, RPS6KA1, IKBKB, CAB39L, PPP2R3C, CDK6, FGF9, MCL1, GNB1, EIF4E2, LAMB1, FGF14, CD19, PRKCG, CDK4, IGF1, KITLG, LAMA3, PPP2R2B, ATF2, G6PC1, IL2, GH2, JAK2, GNG13, FASLG, ITGA4, IKBKG, ITGA10, PPP2R5E, MTCP1, PRLR, ITGB5, FGF6, IL4R, LAMB4, ITGB1, CSH2, KIT, PIK3R1, FGF23, ANGPT4, FGF18, IFNA6, PDGFRA, RPS6KB1, EIF4E, CHUK, CREB5, PDGFC, GNG4, COMP, CSF1, ITGB3, PRL, LAMB3, COL6A2, COL4A1, FGF3, RPS6KA3, MAP2K2, CREB3L2, IL4, NRAS, DDIT4, FGF13, FGF8, RELA, AKT3, HGF, IL6R, FGF20, RRAGD, CREB3, HSP90AA1, IL7, FGF2, BRCA1, AKT1, GNG11, CSF3, NR4A1, LAMB2, G6PC3, TP53, SPP1, PDGFD, FGF17, COL6A1, YWHAB, IFNA5, PKN2, NOS3, RPS6KA6, CHRM2, GNG7, MAPK3, BCL2L1, MAPK1, CDKN1B, FN1, CDK2, EFNA3, RELN, THBS1, IFNAR1, IL2RA, EFNA1, FGF7, TLR2, CSF3R, PIK3CA, CDKN1A, CCND3, GYS1, GH1, TLR4, EPO, CREB3L1, THBS4, TNXB, IL2RB, IL6, HSP90B1, RRAGA, CCND1, COL4A5, GHR, BAD, ITGA2B, BCL2L11, IFNA8, FGF5, ITGB4, PPP2R5C, NFKB1, PDGFRB, ITGB7, FOXO3, PIK3CB, EIF4EBP1, IBSP, G6PC2, SYK, GSK3B, PTK2, RRAGC, COL4A3, ITGA3, ITGA5, PPP2R2A, IFNA2, JAK3, CDC37, FGFR1, FGFR3, LAMC1, FGFR2, FGF21, PDPK1, KDR, ANGPT2, VEGFD, ITGB8, LAMA4, RRAGB, TSC1, RPS6KB2, MYC, EGF, PGF, MDM2, FGF22, FGFR4, LAMA5, ITGA8, CCNE2, PPP2R5A, PDGFB, CAB39, IFNB1, EPOR, FGF1, INSR, PIK3R2, STK11, COL1A1, BCL2, RPS6, GYS2, COL9A1, PPP2R1B, INS, LAMC3, PPP2CA, RPS6KA2, GNB2, COL4A2, RHEB, IRS1, COL9A2, ANGPT1, PIK3R3, EGFR, ITGA9, EFNA5, EPHA2, SGK3, COL4A6, PPP2R3A, GNGT1, FGF12, COL1A2, BRAF, GNG3, CCND2, ITGA7, AKT2, TNF, CSF1R, GNG12, CCNE1, COL4A4, ITGAV, HSP90AB1, EFNA4, EIF4B, HRAS, PDGFA, RXRA, CREB1, COL6A3, FLT1, PPP2R1A, KRAS, GRB2, IGF1R, PPP2R5B, IFNA21, GNB5, ATF4, PIK3CD, CHAD, OSMR, YWHAE, PPP2CB, NGFR, JAK1, ITGA6, EFNA2, PRKAA2, LAMC2, HIF1A, COL9A3, FLT4, IFNAR2, MYB, IL7R, IL3, CASP9, MAP2K1, PKN1, F2R, IL2RG, ITGB6, GNB3, COL2A1

Column: srep34112-s2.xls-Platinum_sensitive_tumors-Gene2
Caption: Supplementary Information 3
Genes (272): IBSP, EIF4E, FGF6, CSF3, CREB3L2, TEK, IL6, FGF5, MAPK3, IL7R, IGF1R, CHUK, FGF18, THBS3, FGF1, PRLR, VEGFB, PDPK1, FGFR2, PPP2R1B, GNG12, LAMB4, DDIT4, ITGB8, LAMC3, CDC37, SGK3, LAMA3, PIK3R3, EIF4E2, ULK2, SOS2, THBS2, COL4A6, PDGFC, ITGA6, COL6A2, HSP90AB1, CREB1, FGF20, PTEN, GNG7, TNF, THBS4, NGFR, HSP90AA1, KIT, LAMC2, GNB5, FGF17, RAF1, COL6A3, ITGA8, EGF, FGF21, GNG4, RBL2, IFNAR1, OSMR, BCL2L11, FOXO3, IKBKB, FASLG, CSF1R, PDGFB, GNB3, MAP2K1, COL4A3, MAPK1, PPP2R5B, INS, CSF1, IFNA21, ITGA7, EFNA5, RAC1, LAMB3, FGF3, RPS6KA3, ULK1, FGFR3, HRAS, G6PC3, CDK6, PIK3CD, PIK3CA, LAMA2, PPP2R5D, EFNA2, EFNA1, VEGFC, PIK3R5, CCNE2, NR4A1, IL7, MYB, VEGFD, FGF8, ITGA2, ITGAV, PDGFD, RPS6, PDGFA, PCK1, ITGA3, ITGA4, PPP2R2D, COL9A3, JAK3, RPS6KB2, GYS2, MCL1, TLR2, PRKAA2, COL9A1, RPS6KA6, IL3, COL4A4, IFNA5, HIF1A, RPS6KA2, EIF4EBP1, ITGB7, PPP2R5E, CHRM2, RPS6KB1, MET, LAMA4, PPP2R3A, LAMA5, TNC, NRAS, VTN, PPP2R2B, CREB5, INSR, ITGA2B, CREB3L1, AKT2, PPP2CB, GNG13, FGF23, PIK3CG, PPP2R5A, PCK2, PIK3R2, ITGA5, G6PC2, ITGB5, FGF2, ITGA9, COMP, YWHAB, FGF7, IL2, YWHAZ, PPP2R3C, GSK3B, PIK3CB, THBS1, IL2RG, TSC2, FGF13, EIF4B, ITGB6, KRAS, FGFR1, IFNA8, TLR4, PPP2R2A, KITLG, FGF9, GNGT1, MDM2, TP53, RXRA, YWHAH, IL2RB, IFNAR2, RPS6KA1, MAP2K2, SGK2, IL4R, IFNA2, PKN1, COL4A1, GH2, GNB2, ITGB4, LAMB2, RHEB, RRAGB, MYC, EFNA4, IGF1, STK11, IL4, TNN, G6PC1, VEGFA, EPOR, YWHAQ, RRAGA, PDGFRB, CDK4, FLT1, RELN, LAMB1, PDGFRA, JAK1, IL2RA, EPHA2, COL4A2, GNG5, FGF14, CDKN1B, SPP1, PTK2, IFNB1, ITGA10, GH1, F2R, SYK, CDK2, HSP90B1, FLT4, COL1A2, NFKB1, RELA, CCNE1, GHR, RRAGD, PRKAA1, GNG3, PRKCG, MTCP1, GNG11, ITGB3, LAMC1, PPP2R1A, RRAGC, IKBKG, FGFR4, PIK3R1, VWF, TNR, PRL, HGF, NOS3, IRS1, PRKCA, YWHAE, PGF, PKN2, CSF3R, TSC1, ITGB1, PPP2R5C, GNB1, GRB2, PPP2CA, COL9A2, GYS1, IFNA6, TNXB, IL6R, KDR, FGF22, JAK2, CSH2, EPO, CREB3

Column: srep34112.nxml--Genes
Caption: are interested in the biological significance of hub genes in the estimated differential networks. **Table 2**  List of hub genes of differential networks detected by TDJGL from the PI3K/AKT/mTOR pathwayCCNE2AKT1FGFR1MYCTSC2BCL2L1INSRKITPPP2R2BCCND2LAMB3CDKN1AGNG12HGFCASP9CCNE1EIF4BMTCP1
Genes (18): MYC, TSC2, LAMB3, BCL2L1, HGF, CCNE1, GNG12, EIF4B, PPP2R2B, CCNE2, FGFR1, KIT, INSR, CCND2, AKT1, CDKN1A, CASP9, MTCP1
